Source: Rummagene, which extracts columns of genes from supplementary tables. Genes are given as human symbols even where the study used another organism, and not in the table's order.

Genes (14): RPS29, RPS13, RPS18, RPS23, RPS19, RPS15, RPS21, FAU, RPS17, RPS20, RPS28, RPS26, RPS27, RPS25
Column: ANIE-64-e202501443-s001.docx-0-S2

Paper: PMC12240457
